Paper: PMC5836539 (part 1 of 13)
Source: Rummagene, which extracts columns of genes from supplementary tables. Genes are given as human symbols even where the study used another organism, and not in the table's order.

Column: MSB-14-e7858-s004.xlsx-SK-Mel24_BRAFi_vs_DMSO-Gene_names
Caption: Overall, we identified ~7,000 proteins and ~15,500 phosphosites with a localization probability > 0.75 (**Dataset EV2**)  Dataset EV2  Click here for additional data file
Genes (410): A2M, ABCB4, ABCC1, ACSL3, ACSL4, ACTN1, ACYP1, ADAM17, ADD3, ADSS2, AFAP1, AFG2A, ALDH1A1, ALDH1A3, ALDH1L2, ALDH3A2, ANK3, ANKH, ANP32E, ANTXR2, AP5Z1, ARFGAP3, ARHGAP12, ARHGAP18, ARMC9, ASNS, ASPA, AXL, BACH1, BRD2, BRD3, BSG, BTD, C1orf198, CALU, CBL, CBS, CBX5, CD151, CD200, CD58, CDC42EP1, CDC42EP4, CDH19, CDIPT, CDK1, CDK19, CDK2, CDK4, CEP41, CERT1, CFDP1, CHMP7, CLIP2, CMC1, CNTNAP1, CNTNAP3, COL6A1, CRAT, CRYAB, CSPG4, CTNNAL1, CTSA, CTSD, CWC22, CYB5R2, DBI, DCAKD, DCBLD2, DCLK1, DCTN6, DDX39A, DDX54, DHFR, DIAPH1, DNAJB11, DNAJB2, DNAJB4, DNAJC16, DNAJC3, DNAJC9, DNMBP, DNMT1, DOCK4, DPYD, DUT, DYNLT1, EEF1D, EGFR, EHD2, EIF4A2, ELOVL5, ELP2, EPHB4, ERGIC2, FADS3, FAM3C, FASTKD2, FBXO7, FCRLA, FEN1, FERMT2, FGF2, FMNL3, FTL, FUT8, FXYD5, G3BP2, GAGE2D, GFPT1, GIT2, GLMP, GNAI1, GOLT1B, GON7, GPC1, GRN, GRWD1, GTPBP4, H1-0, H1-10, H1-4, H1-5, H2AC20, H3-3A, H3C1, H3C15, H4C1, HACL1, HAT1, HEATR5A, HEBP2, HIP1, HLA-A, HLA-B, HLA-DPB1, HLA-DQB1, HMGCS1, HPCAL1, HSP90B1, HSPA2, HSPA5, HSPG2, HSPH1, HYOU1, ICAM1, IFRD1, IGFBP2, IGFBP7, IL1A, ILKAP, INPP5F, IQGAP3, IRS2, ISYNA1, ITGA4, ITGB3, ITGB5, ITGB8, ITPR3, JAK1, JAM3, JPT1, JUP, KBTBD2, KCTD14, KCTD5, KIAA1671, KIF16B, KPNA2, KSR1, KYNU, L1CAM, LACTB, LAMA4, LAMP2, LCP1, LIG1, LIMA1, LIMCH1, LIPA, LMO7, LOXL3, LOXL4, LPCAT2, LPIN1, LPXN, LRATD2, LRRC8D, LRRFIP1, LRRTM4, LXN, MACF1, MAD2L1, MAGED1, MAGED2, MALT1, MANF, MAP2, MAP2K3, MATN2, MCAM, MCC, MCM2, MCM3, MCM4, MCM5, MCM6, MCM7, MDC1, METAP2, MGLL, MICAL3, MID1, MLLT11, MOXD1, MRPS26, MSH6, MSMO1, NAB2, NAV1, NCAPD2, NCAPG, NCAPH, NCSTN, NDE1, NDRG2, NECAP1, NEFL, NEK6, NFAT5, NFATC2, NIBAN1, NIBAN2, NOP2, NPTN, NRM, NT5C3A, NT5E, NUDCD3, NUDT1, NUDT3, OSBPL1A, PAM, PARP12, PBK, PCDH1, PCDHGC3, PCK2, PCM1, PDIA4, PDIA6, PDLIM1, PDLIM5, PEG10, PHC2, PHIP, PHLDB2, PJA2, PKN1, PLAT, PLAUR, PLD3, PLIN2, PNKD, PNKP, PNP, PODXL, POLD1, POLE3, PPAN, PPAT, PPFIBP1, PPIF, PPL, PPP3CA, PREX1, PRKACA, PRKAR2B, PRPS1, PSAP, PSAT1, PSPH, PTPN12, PTPN14, PTPRK, PXN, RAB20, RAB27A, RAB38, RASA3, RASAL2, RB1, RBM28, RBM34, RCAN1, RFC2, RFC5, RGS10, RPF2, RPL14, RPL28, RPL34, RPS6KA1, RRAGC, RRAS2, RRM1, SAAL1, SCARB1, SDF2L1, SDF4, SEC11A, SEC14L2, SEC24D, SEMA3C, SERPINE2, SH3BGRL3, SH3KBP1, SHROOM2, SIL1, SLC14A1, SLC1A4, SLC26A2, SLC2A1, SLC30A1, SLC35B2, SLC38A2, SLC3A2, SLC5A3, SLC7A1, SLC7A11, SLC7A5, SLFN5, SMC2, SMC4, SNX18, SOD2, SORBS2, SORBS3, SPAG7, SPARC, SPATS2L, SPTAN1, SPTLC2, SQLE, SSBP1, ST3GAL4, STAG1, STIM2, STMN1, STRA6, STT3B, SUN2, SURF4, SYNE2, SYNE3, SYNPO, SYT1, TANC1, TBC1D10A, TBC1D10B, TBXAS1, TFB1M, TGM2, THBS2, TIMP1, TLE3, TM9SF2, TMEM109, TMEM214, TMF1, TMPO, TMSB10, TNS1, TP53BP2, TPM3, TPT1, TRAF1, TRAM1, TRAM2, TRIM16, TRIP13, TSPAN13, TXNRD1, TXNRD2, UACA, UBASH3B, UBE2D2, UBE2J1, UBE2L6, UBQLN2, UNC93B1, UNK, URB1, UTP6, UXS1, VAV2, VLDLR, VRK1, WARS1, WDR46, WIPF1, WLS, WRNIP1, YARS1, ZEB2, ZMAT3, ZMYND8, ZNFX1, ZYG11B

Column: MSB-14-e7858-s004.xlsx-SK-Mel24_Hsp90i_vs_BRAFi-Gene_names
Caption: Overall, we identified ~7,000 proteins and ~15,500 phosphosites with a localization probability > 0.75 (**Dataset EV2**)  Dataset EV2  Click here for additional data file
Genes (468): AAMP, AARS1, ABCA8, ABCF2, ABRACL, ACADS, ACO1, ADAM10, ADAR, AFAP1, AHCTF1, AHSA1, AK5, AKT1, ALCAM, ALDH1L2, ALDH3A2, ALKBH5, ANK3, ANKMY2, ANO6, APBB2, APPL2, ARFGAP3, ARHGAP12, ARHGAP18, ARHGEF10, ARHGEF2, ARHGEF5, ARMC6, ARMC9, ARRB1, ASAP1, ASCC3, ASMTL, ASNS, ATAD1, ATP6AP2, ATXN10, BAG3, BAG5, BCAP31, BMS1, BROX, BUD23, BYSL, BZW1, CACYBP, CADM1, CAP2, CARS1, CBS, CCDC90B, CCDC9B, CD109, CD55, CD96, CDC37, CDC42BPB, CDC42EP1, CDH13, CDIPT, CDK11A, CDK2, CDK5, CDK6, CDS2, CELF2, CERT1, CHMP1A, CHMP7, CHORDC1, CKAP5, CLCN7, CLIP1, CLIP2, CMTR1, CNTNAP1, COL6A1, COQ8A, CORO1B, CPSF2, CPT1A, CRAT, CRYZ, CSPG4, CTNNAL1, CTSD, CTSZ, CUL4A, CUL4B, CYB5R2, CYP51A1, DAB2, DAP, DCBLD2, DDX21, DDX47, DDX5, DDX50, DDX56, DEPDC7, DHCR24, DHPS, DHX38, DIMT1, DIP2B, DMD, DNAJB1, DNAJC6, DNAJC7, DNTTIP2, DOCK7, DOCK9, DTX3L, DYNLT3, ECE1, EDC4, EHD3, EIF1, EIF2A, ELMO1, ELP1, ELP2, EMG1, EML2, EML3, EPHA2, EPHB3, ERBIN, ERGIC2, ERLEC1, FAM114A1, FAM3C, FARP1, FBXL18, FCRLA, FEZ2, FGD4, FKBP4, FLNC, FNDC3B, FRMD5, FUT8, G6PD, GAB1, GABARAPL2, GALNT7, GAR1, GAS2L3, GATAD2A, GCC1, GCC2, GEMIN4, GEMIN5, GFPT1, GFRA1, GLRX, GLTP, GNAO1, GNE, GNG2, GNL2, GNPTG, GOLGA2, GOLGB1, GOLM1, GOLPH3, GOLPH3L, GPC6, GPRC5B, GSK3A, GSK3B, GTF3C1, GTF3C3, GTF3C4, GUF1, HACL1, HEATR1, HEATR3, HERC2, HLA-B, HLA-DPA1, HLA-DPB1, HLA-DQB1, HLA-DRB1, HMGCS1, HSP90AA1, HSP90AB1, HSPA4L, HSPA8, HSPB1, HSPB8, HSPD1, HSPE1, HSPH1, HTT, HYCC1, ICAM1, IFRD1, IKBKG, IMP3, INPP5F, IQGAP3, IRF2BPL, IRS1, ITGA3, ITGB1, ITGB3, ITGB5, JUP, KCNN4, KIAA2013, KIRREL1, KPNA2, LACTB2, LAMA4, LARP4, LIMD1, LLGL1, LMO7, LONP1, LOXL2, LOXL4, LPIN1, LPXN, LRBA, LRPAP1, LRRC40, LRRC41, LRRC47, LTBP3, LXN, LZTFL1, LZTS1, MACF1, MAGED1, MAN2A2, MAP4K4, MAPRE2, MBD1, MBOAT7, MCAM, METAP2, METTL13, METTL26, METTL3, MLLT1, MMP14, MOCS3, MPG, MPZ, MT-ATP8, MTHFD2, MTREX, MTSS2, MYBBP1A, MYO1B, MYO1C, MYO1E, NARS1, NAXD, NCALD, NCAM1, NCDN, NDE1, NDRG1, NEK9, NF2, NFATC2, NFIC, NFIX, NGDN, NIBAN2, NIFK, NIP7, NIPSNAP3A, NNMT, NOC4L, NOL11, NOL6, NOL9, NOP14, NOP2, NOP53, NPC1, NSA2, NT5C3A, NT5DC1, NT5E, NUDT4, NUP37, OGFR, PALM2AKAP2, PAM, PARP12, PBK, PBRM1, PBXIP1, PCBP3, PCDH1, PCK2, PCM1, PDCD4, PDCL, PDXDC1, PEG10, PEX1, PHGDH, PHLDA3, PIK3R1, PKN1, PLAUR, PLEKHA4, PLOD3, PLP1, PNPLA6, PODXL, POP1, PPAT, PPIF, PPL, PPP1R12B, PPP1R7, PPT1, PREB, PREX1, PRKAG2, PRKAR1A, PRKCA, PRNP, PRP4K, PRPF38B, PSAT1, PSPH, PTK2, PTPN14, PTPRF, PTPRS, PTPRZ1, RAB38, RABEP2, RBM34, RCC1L, RCC2, RCL1, RCN3, RETSAT, RIMOC1, RNASEH2A, RNH1, ROCK1, RPF2, RPL31, RPL7L1, RPP30, RPTOR, RRP9, RYBP, S100A4, SCARB1, SCRIB, SEMA3C, SERPINA3, SERPINE2, SESN3, SETD3, SGCD, SH3KBP1, SHROOM2, SIL1, SIPA1L2, SIRT2, SLC12A4, SLC14A1, SLC1A5, SLC35B2, SLC3A2, SLC44A1, SLC7A1, SLC7A5, SLFN5, SLITRK6, SMAD3, SMARCA1, SMARCC1, SMG9, SMN1, SMYD5, SNAP23, SNX18, SNX9, SOD2, SORBS1, SORBS3, SPAG9, SPARC, SPATS2L, SPTLC2, SQSTM1, SRC, SRGAP2, ST3GAL4, STAT6, STIP1, STMN1, STXBP1, TANC1, TAOK3, TARS1, TAX1BP1, TBCD, TBK1, TBL2, TBL3, TCAF1, TECPR1, TEX10, TFRC, TGFB1I1, TGM2, TIMM44, TIMP1, TJP2, TLE3, TMEM214, TMEM87A, TMF1, TOMM34, TP53BP1, TPD52, TRIM16, TRIM5, TRIM9, TRMT1L, TRMT5, TTC4, UBE4B, UBR1, UGT8, UQCC1, USP4, UTP14A, UTP15, UTP18, UTP20, UTP4, UTP6, VMP1, VPS13C, VPS16, VPS18, VPS33A, WARS1, WDFY1, WDR11, WDR18, WDR3, WDR36, WDR43, WDR46, WDR91, XPO5, XPOT, YARS1, ZCCHC8, ZFYVE16, ZNF800

Column: MSB-14-e7858-s004.xlsx-SK-Mel24_Hsp90i_vs_DMSO-Gene_names
Caption: Overall, we identified ~7,000 proteins and ~15,500 phosphosites with a localization probability > 0.75 (**Dataset EV2**)  Dataset EV2  Click here for additional data file
Genes (498): A2M, AAAS, AARS1, ABCA8, ABCB4, ABRACL, ACADS, ACTL6A, ACYP1, ADAM10, ADAR, ADSS2, AGL, AGRN, AHCTF1, AHCYL1, AHSA1, AK5, AKT1, ALCAM, ALDH1A1, ALDH1A3, ALKBH5, ANKH, ANKMY2, ANLN, ANXA3, APBB2, APEH, APP, ARAF, ARHGAP21, ARHGEF10, ARHGEF2, ARMC6, ASCC1, ASCC3, ASMTL, ASNS, ATXN10, AXL, BACH1, BAG3, BMS1, BROX, BSG, BTD, BUD23, BYSL, C11orf68, C1orf198, CAMSAP2, CAP2, CARMIL1, CBL, CBS, CCDC90B, CCDC9B, CD2BP2, CD55, CDC42BPB, CDC42EP4, CDH13, CDH19, CDK11A, CDK5, CDK6, CDK9, CELF2, CENPF, CERS2, CHORDC1, CMTR1, COBLL1, CORO1B, CORO1C, CPSF2, CPSF3, CROT, CRYAB, CRYZ, CSRP2, CTBP2, CTNNAL1, CTTNBP2NL, CUL4A, CUL4B, CWC22, CWF19L1, CYB5A, CYP51A1, DDX10, DDX21, DDX47, DDX5, DDX50, DDX56, DHCR24, DHX38, DHX9, DIDO1, DIMT1, DIP2B, DNAJB1, DNAJB2, DNAJB4, DNAJB6, DNAJC6, DNAJC7, DNAJC9, DNMT1, DNTTIP2, DOCK10, DOCK4, DOCK7, DOCK9, DPF2, DPYD, DST, DTX3L, DUT, EDC4, EEF2, EHD2, EIF1, EIF2A, EIF2AK4, EIF4G1, ELMO2, ELP1, ELP2, EMG1, EML2, EML3, EPHA2, EPHB3, FASN, FBXL18, FBXO7, FEN1, FEZ2, FGD4, FGF2, FKBP4, FLNC, FLRT3, FMNL2, FNDC3B, FRMD5, FUT8, FXYD5, FYTTD1, G3BP2, GAB1, GABARAPL2, GAS2L3, GATAD2A, GATAD2B, GCC2, GEMIN4, GEMIN5, GFRA1, GMPS, GOLPH3, GOLPH3L, GON7, GPC6, GRN, GRWD1, GSK3A, GSK3B, GTF3C1, GTF3C3, GTF3C4, H1-0, H1-1, H1-10, H1-5, H3C1, H4C1, HAT1, HCFC1, HDAC1, HEATR1, HLA-DQB1, HMGCS1, HP1BP3, HPCAL1, HSP90AA1, HSPA2, HSPA4L, HSPA8, HSPB1, HSPB8, HSPD1, HSPE1, HSPG2, HSPH1, HTT, IGFBP2, IKBKG, IL1RAP, ILKAP, IMP3, INPP5F, INTS3, IQGAP3, IRF2BPL, ITGA4, ITGB8, IVNS1ABP, JAM3, JPT1, JUP, KDM1A, KIF1B, KIRREL1, L1CAM, LACTB2, LARP4, LAS1L, LGMN, LIMA1, LIMCH1, LLGL1, LOXL2, LOXL3, LOXL4, LPIN1, LRATD2, LRBA, LRP1, LRRC40, LRRC41, LRRC47, LRRTM4, LRWD1, LZTS1, MAD2L1, MAN2A2, MAP2K3, MAP4K4, MAT2A, MATN2, MBD2, MBOAT7, MCM2, MCM3, MCM4, MCM5, MCM6, MCM7, METTL1, METTL13, METTL26, METTL3, MFF, MGME1, MICAL3, MID1, MLLT1, MMP14, MOCS3, MOV10, MPG, MPZ, MRPS26, MSH2, MSH6, MSMO1, MT-ATP8, MTA2, MTHFD2, MTREX, MYBBP1A, MYD88, MYO1B, MYO9B, NACA, NAV1, NAXD, NBN, NCALD, NCAM1, NCAPD2, NCAPG, NCSTN, NEK7, NEK9, NF2, NFAT5, NFATC2, NFIC, NFIX, NGDN, NIBAN1, NLE1, NOC4L, NOL11, NOL6, NOL9, NOP14, NOP53, NPTN, NR2C2AP, NRM, NT5C3A, NT5DC1, NTMT1, NUCKS1, NUDCD3, NUP37, NUP50, OBSL1, OCRL, OGFR, OGT, ORC2, ORC4, OSBPL1A, P4HA2, PANK4, PARVA, PBXIP1, PDCD4, PDLIM3, PDPR, PEX1, PHIP, PHLDB2, PIK3R1, PKN1, PLAT, PLCB3, PLIN2, PLOD2, PLP1, PLXNB2, PNKD, PNKP, PNPLA6, POLD1, PPAT, PPL, PPP1R10, PPP1R11, PPP1R7, PREB, PRKAG2, PRKAR1A, PRKCA, PRKDC, PRMT3, PRP4K, PSME3, PSME4, PTDSS1, PTK2, PTPN12, PTPN9, PTPRF, PTPRS, PTPRZ1, PUS7, PYCR2, QKI, RAB20, RAB27A, RAB38, RABEP2, RABGGTA, RAI1, RCC2, RCL1, RFC5, RLIG1, RNASEH2A, RND3, RNF181, ROCK1, ROCK2, RPL14, RPL34, RPP30, RPS6KA1, RPTOR, RRAS2, RRM1, SAMD9, SAMHD1, SBDS, SCRIB, SEC24A, SEH1L, SEMA3C, SERPINA3, SERPINB6, SESN3, SETD3, SF3B5, SIPA1L2, SIRT2, SLC12A4, SLC1A5, SLC26A2, SLC2A1, SLC44A1, SLC5A3, SLC7A1, SLFN5, SMARCA1, SMARCC1, SMC4, SMCHD1, SMG9, SMN1, SNCA, SOD1, SORBS1, SP1, SPAG9, SPATS2L, SQSTM1, SRC, SRPK1, SRSF10, SSBP1, STARD13, STAT2, STRA6, STXBP6, SYNPO, SYT1, TANC1, TAOK3, TBC1D8B, TBCD, TBCE, TBL2, TBL3, TBXAS1, TCAF1, TCAF2, TECPR1, TEX10, TFIP11, THBS2, TIMMDC1, TMEM109, TNS1, TOP2A, TP53BP1, TRAM1, TRIM5, TRIP4, TRMT1L, TRMT5, TRMT6, TRMT61A, TSC22D4, TSPYL1, TUBGCP2, TXNRD2, UACA, UBASH3B, UBE2J1, UBE4B, UBR1, UBXN6, UGT8, UQCR10, UTP14A, UTP15, UTP18, UTP4, UTP6, VLDLR, VPS13C, VRK1, WDHD1, WDR11, WDR18, WDR3, WDR36, WDR43, WDR44, WDR91, WIPF1, WLS, WRNIP1, XPO5, XRN2, YRDC, YTHDF2, ZCCHC8, ZFYVE16, ZKSCAN1, ZMYND8

Column: MSB-14-e7858-s004.xlsx-SK-Mel24_BRAFi_Hsp90i_vs_BRAFi-Gene_names
Caption: Overall, we identified ~7,000 proteins and ~15,500 phosphosites with a localization probability > 0.75 (**Dataset EV2**)  Dataset EV2  Click here for additional data file
Genes (556): ABCA8, ABCB8, ABCF2, ABHD17B, ACAA2, ACADS, ACO1, ACP2, ADAM10, ADAM17, ADAM9, ADAR, ADD1, AFAP1, AGRN, AHCTF1, AHNAK, AHSA1, AKR1C1, AKT1, ALCAM, ALDH1L2, ALG11, ALG6, ANK3, ANO10, ANO6, ANTXR1, APBB2, APOBEC3G, ARHGEF10, ARHGEF2, ARID1A, ARL1, ARMC9, ASCC3, ASH2L, ASMTL, ASNS, ATP2C1, BAIAP2L1, BCAP31, BRAP, BROX, BTAF1, C11orf68, CALD1, CAMSAP2, CAP2, CAPG, CAPRIN1, CAPS, CAV2, CAVIN3, CBS, CCDC127, CCDC6, CCDC88A, CD44, CD9, CDC16, CDC37, CDC42BPB, CDH13, CDK11A, CDK5, CDK6, CDS2, CEP170, CERT1, CGGBP1, CHCHD2, CHMP1A, CHPF2, CHTOP, CLCN7, CLIP2, CLN5, CLPTM1L, CMC1, CMTR1, CNOT12, CNTNAP1, CNTNAP3, COG1, COG2, COG3, COG5, COG6, COL6A1, COL6A2, COMMD1, COMT, COPB1, COPG1, COPS7A, COQ8A, CORO1B, CORO1C, CPS1, CPSF2, CRYAB, CRYZ, CSNK1A1, CSPG4, CTNNA2, CTSD, CUL2, CUL4A, CUL4B, CWF19L1, CYCS, CYP51A1, CYTH3, DAD1, DCAF7, DCLK1, DCUN1D5, DDI2, DDRGK1, DDX39A, DDX5, DDX55, DEPDC7, DHCR24, DHTKD1, DIMT1, DIP2B, DKC1, DMD, DNAJB1, DNAJC10, DNAJC3, DNAJC7, DNASE2, DNTTIP2, DOCK10, DOCK7, DOCK9, DPF2, DPY30, DST, DTX3L, ECE1, ECM1, EDC4, EHD3, EHMT1, EIF2A, ELOVL5, ELP1, ELP2, EML2, EML4, EMP3, ENG, EPB41L3, EPHA2, ERBIN, ERGIC2, ERGIC3, FABP5, FAM162A, FAM3C, FAP, FKBP11, FKBP4, FN1, FNDC3B, FRMD5, FRMD8, FUS, FUT8, FXYD5, GAPDH, GATAD2A, GATAD2B, GCC1, GCC2, GDAP1, GEMIN5, GFPT1, GFRA1, GLB1L2, GM2A, GNAO1, GOLM1, GOLPH3, GOLT1B, GOSR2, GPC1, GPC6, GPR107, GPRC5B, GPX8, GSK3A, GSK3B, GTF2F2, GTF3C1, GTF3C3, GTF3C4, GTF3C5, GYG1, H2AC20, H2BC13, H3-3A, H3C15, HABP2, HCFC1, HDHD2, HDHD3, HEATR1, HEATR5A, HERC4, HEXIM1, HIF1AN, HINT1, HIP1, HK2, HLA-DPA1, HLA-DQB1, HLA-DRA, HLA-DRB1, HMGB3, HMOX1, HS2ST1, HSD17B12, HSP90AA1, HSP90B1, HSPA1B, HSPA4L, HSPA5, HSPA8, HSPB1, HSPB8, HSPD1, HSPE1, HSPG2, HSPH1, HTT, HYOU1, HYPK, IGBP1, IGF2BP1, ILF3, IMP3, INPP4B, INTS7, IRF2BP2, IRF2BPL, ISOC2, ITGA4, ITGB3, ITGB5, ITGB8, JUP, KDSR, KIF1B, KIRREL1, KLF16, KPNA2, L1CAM, LAMA4, LAMB1, LARP4, LARP7, LCLAT1, LGALS3, LLGL1, LMAN1, LMCD1, LOXL3, LOXL4, LPCAT1, LPIN1, LPXN, LRRC40, LRRC47, LRRC8E, LRRFIP2, LSM4, LSM5, LXN, LYPLAL1, LZIC, LZTS1, MACROD1, MAGEC1, MAGED1, MAN1A2, MAN2A2, MANF, MAOA, MAP4K4, MAPKAPK2, MARCKSL1, MAVS, MAX, MBOAT7, MCAM, MCC, METTL3, MFF, MFGE8, MGLL, MGST3, MIA3, MIF, MLEC, MMP14, MNAT1, MPDZ, MPG, MPHOSPH10, MPZ, MRPL10, MRPL17, MRPL48, MRPS28, MRPS6, MTG1, MTM1, MYO1D, MYO1E, NADSYN1, NCALD, NECAP2, NEDD8, NEFL, NEK6, NEK9, NELFE, NES, NEU1, NF1, NFIC, NFIX, NLE1, NMNAT1, NOL11, NOL6, NOP14, NPEPL1, NRDC, NT5C3A, NUDCD3, NUDT4, OGFR, OLFML2A, OS9, OSBPL2, OTULIN, PAK1IP1, PAM, PATL1, PBK, PBRM1, PCDH1, PCNP, PDCD4, PDCD5, PDIA3, PDIA4, PDIA6, PDXDC1, PEX1, PGAM1, PHLDA3, PI4KA, PIGG, PIGU, PKN1, PLAA, PLAT, PLEKHA4, PLRG1, PLSCR4, PODXL, POP1, PPAN, PPL, PPM1A, PPP1R14B, PPP1R7, PPP2R2A, PPWD1, PRAF2, PRKAR1A, PRP4K, PSME3, PSME4, PTCD1, PTK2, PTMA, PTPN12, PTPRF, PTPRS, PTPRZ1, PWP2, PYCR1, PYGL, RAB18, RAB1B, RAB27A, RAB38, RABGGTA, RALB, RANBP3, RAPH1, RB1, RB1CC1, RBM34, RBMX, RCAN1, RCC2, RETSAT, RNF214, ROCK1, ROCK2, RPL28, RPL34, RPL37A, RPLP2, RPRD2, RRP9, S100B, SAMHD1, SAR1A, SAR1B, SCARB1, SCRIB, SDF2L1, SDR39U1, SEC61G, SEH1L, SEL1L, SELENOH, SEMA3C, SERBP1, SERPINB6, SESN3, SGCD, SHOC2, SIL1, SIPA1L2, SLC1A5, SLC27A1, SLC30A1, SLC30A5, SLC33A1, SLC35B2, SLC3A2, SLC44A1, SLC67A1, SLFN5, SLTM, SMARCA1, SMARCD1, SNRNP70, SNRPB2, SNRPD2, SNX18, SNX30, SOD1, SORBS1, SORBS3, SORT1, SPAG9, SPANXB1, SPR, SPTLC2, SQSTM1, SSR3, STK3, SUMF2, SUMO1, SUN2, SURF4, SVIL, SYNE1, SYVN1, SZRD1, TACC1, TAF15, TALDO1, TANC1, TAOK3, TAX1BP1, TBCC, TBK1, TBL2, TCAF1, TCAF2, TERF2, TGFBRAP1, TIA1, TIMCC, TIMM13, TLE3, TM9SF4, TMA16, TMED1, TMED2, TMED7, TMEM14C, TMEM165, TMEM201, TMF1, TMSB10, TMTC3, TOMM34, TP53BP1, TRAF1, TRIM5, TRIM58, TRIM9, TRIR, TRMT1L, TUBA1A, TXLNA, TXNIP, UAP1, UBAP2L, UBE4B, UBLCP1, UCHL1, UFD1, UGDH, UGGT1, UGT8, UNC119B, URB1, USP47, UTP14A, UTP15, UTP18, VIM, VPS13C, VPS16, VTI1B, WBP2, WDFY1, WDR36, WDR43, WDR46, WDR75, WTAP, YAP1, YBX1, YBX3, YTHDF2, ZEB2, ZFYVE16, ZNF512, ZNF638, ZRANB2

Column: MSB-14-e7858-s004.xlsx-SK-Mel24_BRAFi_Hsp90i_vs_DMSO-Gene_names
Caption: Overall, we identified ~7,000 proteins and ~15,500 phosphosites with a localization probability > 0.75 (**Dataset EV2**)  Dataset EV2  Click here for additional data file
Genes (751): A2M, ABCA8, ABCB4, ACADS, ACSL4, ACSS1, ACTN1, ACYP1, ADAM10, ADAM9, ADAR, ADI1, AGRN, AHCTF1, AHCYL1, AIP, AKT1, ALCAM, ALDH16A1, ALDH1A1, ALDH1A3, ALDH1L2, ALG1, ALG2, ANK3, ANLN, ANO10, ANP32A, ANP32E, ANXA3, APBB2, APEH, APOBEC3G, APP, ARFGAP3, ARHGAP12, ARHGAP21, ARHGAP26, ARHGEF10, ARID1A, ARPC5L, ASCC3, ASH2L, ASMTL, ATOX1, ATP2C1, ATP5ME, ATRN, ATXN10, B2M, B4GALT7, BAZ1B, BCAS2, BCHE, BID, BOD1L1, BRAP, BSG, BTD, C11orf68, C12orf57, C1orf198, CAMSAP2, CAP2, CAPG, CAPRIN1, CAPS, CASK, CAV2, CAVIN3, CBL, CBS, CBX5, CBX8, CCDC127, CCDC134, CCDC50, CCDC6, CCDC88A, CD2BP2, CD44, CD9, CDC16, CDC42BPB, CDC42EP4, CDH13, CDK11A, CDK2, CDK5, CDK6, CEP170, CEP41, CERS2, CFAP298, CGGBP1, CHAMP1, CHCHD2, CLASP2, CLUH, CMTR1, CNOT12, COBLL1, COG3, COG6, COL4A1, COMMD1, COMT, COPS7A, CORO1B, CORO1C, COX20, CPS1, CPSF2, CRIP2, CRYAB, CRYZ, CTIF, CTNNAL1, CTSB, CTTN, CUL2, CUL4A, CUL4B, CWC22, CWF19L1, CYCS, CYP51A1, DBI, DCAF7, DCAKD, DCBLD2, DCPH1, DCT, DCUN1D5, DDAH1, DDB1, DDI2, DDX10, DDX5, DDX54, DDX56, DECR1, DEPDC7, DHODH, DHX16, DHX38, DHX9, DIMT1, DNAJB1, DNAJB2, DNAJB4, DNAJC16, DNAJC7, DNAJC9, DNASE2, DNMT1, DNTTIP2, DOCK10, DOCK4, DOCK7, DOCK9, DPF2, DPP9, DST, DTX3L, DUT, ECE1, ECM1, EDC4, EEF1B2, EEF2, EHD2, EHMT1, EI24, EIF2A, EIF2AK4, EIF2D, EIF4E, EIF4H, ELMO1, ELP1, ELP2, EML2, ENAH, ENO2, ENSA, EP400, EPB41, EPB41L3, EPHA2, EPHB3, ERGIC3, EWSR1, EXD2, EXOC6B, EXOSC7, FABP5, FABP7, FAM162A, FASN, FBXO7, FCRLA, FDPS, FGF2, FHOD1, FIP1L1, FKBP8, FLRT3, FN1, FNBP1, FNBP1L, FNDC3B, FRMD5, FRMD8, FRYL, FTL, FUS, FXYD5, FYTTD1, GAGE2D, GAPDH, GAS2L3, GATAD2A, GATAD2B, GDAP1, GEMIN5, GFRA1, GFUS, GGH, GLB1L2, GLRX3, GLUD2, GM2A, GNAI1, GON7, GOSR2, GPC1, GPC6, GPNMB, GPR107, GPX8, GRN, GRWD1, GSDME, GSK3A, GSK3B, GSTM1, GSTM3, GTF2F2, GTF3C1, GTF3C3, GTF3C4, GTF3C5, GYG1, H1-0, H1-1, H1-10, H1-5, H2BC13, H3-3A, H3C1, H3C15, HAT1, HCFC1, HEATR1, HECTD1, HERC4, HEXIM1, HIF1AN, HK2, HLA-B, HLA-C, HLA-DPA1, HLA-DQB1, HLA-DRA, HLA-DRB1, HMGB3, HMGCL, HP1BP3, HPCAL1, HS1BP3, HSBP1, HSD17B10, HSD17B12, HSP90AA1, HSPA1B, HSPA2, HSPA4L, HSPA9, HSPB1, HSPB8, HSPD1, HSPE1, HSPG2, HSPH1, HTT, HYPK, ICAM1, IGF2BP1, IGFBP2, ILF2, ILF3, IMP3, INPP5F, INTS7, IQGAP3, IRF2BP2, IRF2BPL, ISOC2, ISYNA1, ITGB8, ITPRID2, JAM3, JPT1, KDM1A, KDSR, KHSRP, KIF13B, KIF1B, KIRREL1, KLF16, L1CAM, LACTB, LAMP2, LARP4, LCLAT1, LEMD3, LGALS3, LGALS3BP, LIMA1, LIMCH1, LLGL1, LMNA, LMNB1, LMNB2, LONP1, LOXL4, LPIN1, LRATD2, LRP1, LRRC40, LRRC47, LRRFIP1, LRRTM4, LSM4, LYPLAL1, LZIC, LZTS1, MACF1, MACROD1, MAD1L1, MAD2L1, MAGED2, MAN2A1, MAN2A2, MAOA, MAP2K3, MAP4K4, MAPKAPK2, MARCKSL1, MAT2A, MATN2, MAX, MBOAT7, MCM2, MCM3, MCM4, MCM5, MCM6, MCM7, MCU, METTL3, MFAP1, MFF, MFGE8, MGME1, MICAL3, MID1, MIF, MMP14, MNAT1, MOV10, MPDZ, MPG, MPZ, MRM3, MRPL17, MRPL20, MRPL23, MRPL48, MRPS11, MRPS17, MRPS28, MRPS6, MRTO4, MSH2, MSH6, MTA2, MTG1, MTM1, MTX2, MX2, MYO1D, MYO5A, NCALD, NCAM1, NCAPD2, NCAPG, NCAPH, NCSTN, NDE1, NDUFA10, NDUFB7, NDUFS5, NEDD8, NEK6, NEK9, NELFE, NES, NEU1, NFIC, NFIX, NFKB2, NHSL1, NIBAN1, NIBAN2, NIF3L1, NIPSNAP2, NLE1, NME2, NOC4L, NOL11, NOL6, NOP14, NOP2, NPEPL1, NPM1, NPTN, NRDC, NUB1, NUDCD3, NUDT1, NUDT3, NUMA1, NUMB, NUP153, NUP50, OBSL1, OGFR, OGT, OS9, OSBPL1A, OSBPL2, OTULIN, PAIP1, PAM, PAPOLA, PBK, PBXIP1, PCK2, PCNP, PDCD4, PDCD5, PDCD6, PDLIM1, PDLIM5, PDPR, PEG10, PEX1, PFKP, PFN1, PGAM1, PGAM5, PGK1, PHGDH, PHIP, PHLDB2, PIGG, PIK3C2A, PKN1, PLAA, PLAT, PLAUR, PLCB3, PLEC, PLIN2, PLOD2, PLRG1, PLXNB2, PNKP, POGLUT3, PPFIBP1, PPIF, PPM1A, PPM1G, PPP1R10, PPP1R14B, PPP1R18, PPP1R7, PPP1R9B, PPT2, PPWD1, PRAF2, PRKCD, PRP4K, PRPS1, PRRC2C, PSAT1, PSME3, PSME4, PTCD1, PTK2, PTMA, PTPA, PTPN12, PTPRF, PTPRK, PTPRS, PWP2, PXN, PYCR1, PYGL, QDPR, RAB20, RAB38, RABGEF1, RABGGTA, RAD21, RAD23B, RALB, RANBP1, RANBP3, RAP1A, RARS2, RB1, RB1CC1, RBBP7, RBM12, RBM14, RBM17, RBM26, RCAN1, RCC2, RETSAT, RFC2, RFC5, RNF214, ROCK1, ROCK2, RPF2, RPL12, RPL14, RPL22L1, RPL28, RPL35A, RPLP2, RPP30, RPRD2, RPS10, RPS6KA1, RRM1, RRP9, S100A13, S100A6, S100B, SAMD9, SAMHD1, SBDS, SCD, SCRIB, SDF2, SEC24A, SEH1L, SEL1L, SELENOH, SELENOS, SERBP1, SERPINB6, SERPINB8, SESN3, SET, SF3B5, SFPQ, SGCD, SGTB, SH3BGRL3, SH3KBP1, SHOC2, SHROOM2, SIAE, SIPA1L2, SIRT2, SLC12A2, SLC16A3, SLC25A24, SLC26A2, SLC2A1, SLC30A5, SLC37A4, SLC38A2, SLC44A1, SLC7A5, SLFN5, SLTM, SMARCA1, SMARCB1, SMARCC1, SMARCC2, SMARCD1, SMC2, SMC4, SMCHD1, SMNDC1, SNRNP70, SNRPA, SNRPB2, SNRPD1, SNRPD2, SNX17, SNX18, SNX30, SOD1, SOD2, SORBS1, SORBS2, SORT1, SPAG9, SPANXB1, SPATS2L, SPR, SPRED1, SPTAN1, SQOR, SQSTM1, SRSF2, SSBP1, STAT2, STIM2, STMN1, SUGP2, SUMF2, SUMO1, SVIL, SYNE2, SYNPO, TACC1, TAF15, TANC1, TAOK3, TAPBP, TBC1D10B, TBCA, TBL1XR1, TBL2, TCAF1, TCAF2, TCOF1, TERF2, TERF2IP, TFCP2, THNSL1, THOC3, THOP1, THRAP3, TIA1, TIMM13, TIMMDC1, TM9SF4, TMA16, TMED1, TMED7, TMEM14C, TMEM167A, TMEM205, TMPO, TMSB10, TNS1, TOR4A, TOX4, TP53BP1, TP53BP2, TPM3, TPMT, TPT1, TRAF1, TRAM2, TRIM16, TRIM5, TRIM9, TRIOBP, TRIR, TSPAN13, TSPYL1, TTC5, TXLNA, TXNRD1, TXNRD2, U2SURP, UACA, UBAP2L, UBE2D2, UBE2J1, UBE2L3, UBE2N, UBE2V1, UBE4B, UBLCP1, UBQLN1, UBXN1, UBXN6, UCHL5, UFD1, UNC119B, USP10, USP11, UTP14A, UTP18, UTP6, UXS1, VASP, VAV2, VBP1, VLDLR, VPS13C, VPS25, VPS39, WARS1, WBP2, WDR36, WDR43, WDR44, WDR75, WDTC1, WIPF1, WLS, WRNIP1, WTAP, XPOT, XRCC1, XRN1, YAP1, YBX1, YTHDF2, YTHDF3, ZC3H11A, ZC3HC1, ZCCHC8, ZFYVE16, ZMAT3, ZRANB2, ZYX

Column: MSB-14-e7858-s004.xlsx-SK-Mel24_BRAFi_Hsp90i_vs_Hsp90i-Gene_names
Caption: Overall, we identified ~7,000 proteins and ~15,500 phosphosites with a localization probability > 0.75 (**Dataset EV2**)  Dataset EV2  Click here for additional data file
Genes (304): AARS1, ABCB8, ACAA2, ADI1, AIMP2, AKAP12, AKR1C1, AKT1, ALDH1L2, ALG2, ANKMY2, ANLN, ANO10, AP3S1, APOBEC3G, ARFGAP3, ARHGAP12, ARHGAP26, ARHGEF2, ARID1A, ARL6IP1, ARPC5L, ASNS, BAG3, BCS1L, BET1, BRAP, BST2, BUD23, BYSL, CACYBP, CALD1, CAPS, CARS1, CAVIN1, CAVIN3, CBS, CBX1, CBX5, CCDC134, CD55, CDK2, CELF2, CENPF, CGGBP1, CHTOP, CLIP2, CLMN, CNPY4, COMMD1, COPS7A, CORO1C, CPS1, CTSB, DAP, DCBLD2, DCUN1D5, DDRGK1, DDX21, DECR1, DFFA, DHPS, DHX38, DNAJC3, DNASE2, DOCK9, DPY30, ECM1, ELMO1, ENAH, ENSA, EP400, EPB41, EPB41L3, ERAP1, FABP5, FAM114A1, FAM162A, FARP1, FERMT3, FGD4, FGF1, FHOD1, FLNC, FN1, FRMD5, FRMD8, FUS, FUT8, FXYD5, GABARAPL2, GAGE2D, GAS2L3, GATAD2B, GEMIN5, GFUS, GLTP, GMFB, GNG2, GPC1, GPC6, GTF2F2, GTF3C4, GYG1, H2BC13, HINT1, HLA-B, HMOX1, HSBP1, HSD17B10, HSPA5, HSPG2, HYOU1, ICAM1, IFITM3, IFRD1, IGF2BP1, IGF2R, IGFBP2, ILF3, IRS1, ITGA3, IVNS1ABP, JUP, KCTD12, KIF11, KPNA2, LACTB2, LCLAT1, LDHA, LGALS3, LGALS3BP, LIMCH1, LLGL1, LMNA, LONP1, LOXL2, LOXL3, LRBA, LRPAP1, LRRFIP1, LSM4, LYPLAL1, MANF, MAPKAPK2, MARCKSL1, MATN2, MBD1, METAP2, METTL26, MFAP1, MOB4, MOCS3, MRPL17, MRPL20, MRPL23, MRPL48, MT-ATP8, MT-ND5, MTHFD2, MX2, MYO1D, NARS1, NDE1, NDRG1, NDUFS5, NEDD8, NEFL, NELFE, NEU1, NF2, NFKB2, NHSL1, NME2, NOL9, NQO2, NR2C2AP, NSA2, NT5E, NUB1, NUDCD3, NUMA1, NUMBL, OS9, OSBPL9, PBK, PCK2, PCNP, PDCD5, PDLIM1, PDLIM5, PFN1, PGAM1, PGK1, PHGDH, PIGG, PIGU, PIK3R1, PKN1, PLAT, PLP1, PLRG1, PPIF, PPL, PPM1A, PPP1R9B, PREB, PRKAR1A, PRMT3, PRNP, PSAT1, PTPN12, PXN, PYCR1, PYCR2, RAB27A, RABEP2, RABGGTA, RAD23B, RALB, RB1, RB1CC1, RBM17, RBMX, RNASEH2A, ROCK1, RPL28, RPL34, RPLP2, RPRD2, RPS19, RPS25, RRBP1, S100A13, S100A4, SCRN3, SFXN1, SH3KBP1, SHROOM2, SIAE, SLC1A5, SLC39A14, SLC3A2, SLC7A1, SLC7A5, SLFN5, SNCA, SNRPD2, SOD2, SPANXB1, SPATS2L, SQOR, SRPK1, STARD13, STMN1, STXBP6, SUMF2, SURF1, SVIL, TACC1, TAF15, TAGLN2, TAPBP, TCAF1, TEX10, TMEM87A, TMSB10, TOMM20, TOP2A, TPM3, TRIM16, TRIR, TTC4, TXLNA, UAP1L1, UBAP2L, UBE2L3, UBE2N, UCHL1, UFD1, UGT8, UNC119B, UQCC1, UQCRB, USP4, UTP4, VASP, VIM, VMP1, VPS39, VTA1, VTI1B, WARS1, WASHC5, WDR11, WDR18, WDR3, WDR43, WWTR1, XPO5, XPOT, YAP1, ZDHHC13, ZKSCAN1

Column: MSB-14-e7858-s004.xlsx-SK-Mel28_BRAFi_vs_DMSO-Gene_names
Caption: Overall, we identified ~7,000 proteins and ~15,500 phosphosites with a localization probability > 0.75 (**Dataset EV2**)  Dataset EV2  Click here for additional data file
Genes (499): A2M, ABAT, ABHD11, ACAA2, ACADS, ACOT2, ACSL3, ACSL4, ACTN1, ADD1, ADD3, ADSS2, AK3, AK6, AKAP12, ALAD, ALDH1A3, ALDH1L2, ALDH6A1, ALG5, AMDHD2, ANK3, ANKS1A, ANP32A, ANXA1, ANXA2, ANXA4, ANXA7, ARFIP2, ARHGAP18, ARID1B, ARL3, ARL6IP4, ARMCX1, ARMCX2, ASNS, ASRGL1, ATAD1, ATM, ATP1A1, ATP1B3, ATP5ME, ATPAF2, B2M, BANF1, BAZ1B, BHLHE41, BKGD, BROX, BTF3, BZW1, BZW2, C12orf57, C8orf82, CADM1, CAV1, CC2D1A, CCDC134, CCDC50, CD74, CD9, CDC123, CDC42EP4, CDK1, CDK2, CDKN2A, CEACAM1, CEP131, CFAP298, CHCHD2, CHCHD6, CHD1, CHD3, CLNS1A, CLUH, CNBP, CNP, COA4, COBLL1, COL19A1, COLGALT1, COMMD7, COQ5, COQ8A, CPEB4, CPM, CPQ, CPT1A, CRELD2, CRTAP, CRYL1, CRYZ, CSDE1, CSPG4, CTH, CTHRC1, CTSK, CTSL, CYB5R1, CYC1, CYTH3, DCAF13, DCT, DCTPP1, DDX5, DECR1, DHCR24, DHCR7, DNAJA1, DNAJB11, DNAJB12, DNAJB2, DNAJB4, DNAJC10, DNAJC19, DNAJC7, DNMT1, DRG1, ECM1, EEF2, EIF4A1, EIF4G1, ELP1, EPB41, EPS15, ERAP2, ERO1A, ESF1, FAM3C, FANCI, FAR1, FARP2, FASN, FERMT2, FGD4, FHIP2A, FHL2, FHOD1, FKBP10, FLYWCH1, FLYWCH2, FN1, FN3K, FN3KRP, FNDC3A, FNDC3B, FRMD4A, FUCA1, G3BP1, G3BP2, GAA, GALNT2, GALNT7, GBP1, GEMIN5, GGCX, GLB1, GLG1, GNE, GOLIM4, GOLM1, GPATCH4, GPNMB, GPR143, GPX1, GPX4, GRAMD4, GRSF1, GRWD1, GSTM2, H1-0, H1-1, H1-10, H1-4, H1-5, H2AC20, H2AC6, H4C1, HAT1, HEBP1, HINT2, HK2, HLA-C, HM13, HMGB3, HMGCL, HMOX1, HNMT, HNRNPK, HP1BP3, HSBP1, HSP90B1, HSPA5, HSPB1, HSPBP1, HSPH1, HYOU1, IBA57, ICAM1, IDH3G, IGFBP7, IKBIP, IL1RAP, IMPDH2, INPP5F, INTS12, IPO4, IRF2BPL, ISG20, ITGB5, ITPKB, IVNS1ABP, JPT1, KANK1, KANK2, KIF1B, KIF7, KLF16, KPNA2, KRT18, LAMB2, LAMC1, LAMTOR2, LARP4, LARP4B, LMO7, LOXL3, LPIN1, LPXN, LRPAP1, LRRFIP1, LRSAM1, LYST, MACF1, MAGEA4, MAGED2, MANF, MAP2K3, MAP4K4, MARCKS, MARCKSL1, MBD1, MCC, MDN1, MECP2, METTL9, MGAT1, MGLL, MICAL3, MIF, MINPP1, MITF, MLIP, MLPH, MMAB, MOXD1, MRPS17, MSH3, MTX2, MYDGF, MYLK, NAA10, NAA25, NAGLU, NAPG, NCAPD2, NCAPH, NDRG1, NDUFA13, NDUFS5, NEFL, NIBAN1, NNT, NOLC1, NPC1, NPEPL1, NR3C1, NRDC, NUDC, NUP50, OGFOD1, OPTN, OSBPL3, OTUD6B, P3H1, P4HA1, PA2G4, PARP14, PARP9, PBK, PBXIP1, PCK2, PCM1, PCNA, PCYOX1, PDCD4, PDCL3, PDIA4, PDIA6, PDK1, PDLIM4, PDLIM7, PDS5B, PDXDC1, PEAK1, PEBP1, PEG10, PHIP, PIR, PITHD1, PLEKHF1, PLIN2, PLOD1, PLP1, PLP2, PLXNA1, PLXNC1, PMEL, POLR1A, POLR1B, PPAT, PPIB, PPP1R21, PRAME, PRIM2, PRKAR1A, PRKCD, PRMT3, PRNP, PSAT1, PSCA, PTK7, PTPRF, PTPRS, PUM1, PXN, QPCT, QSOX2, RAB18, RAB32, RAB38, RABGGTB, RB1, RBM28, RBMS2, RBPMS, RCN1, RHOT1, RNF114, RNF181, RNF40, RP2, RPF2, RPL13A, RPL14, RPS12, RPS15, RPS15A, RPS19, RPS21, RPS4Y1, RRAGA, RRM2, RYBP, SAR1A, SAR1B, SASH1, SCD, SCIN, SDF2L1, SEC14L2, SEC23B, SEC24D, SEC61A1, SEC63, SEPTIN10, SEPTIN8, SEPTIN9, SERBP1, SERPINB8, SERPINE2, SETD3, SFXN3, SGCB, SGCD, SH3GL1, SIL1, SLC25A13, SLC25A20, SLC25A24, SLC25A32, SLC27A3, SLC2A1, SLC2A13, SLC30A1, SLC35B2, SLC38A2, SLC39A14, SLC3A2, SLC4A7, SLC7A5, SLC7A8, SLFN5, SLU7, SMC4, SNAP23, SNX30, SNX9, SOAT1, SOD2, SORBS1, SOWAHC, SP100, SPARC, SPATS2, SPATS2L, SPCS2, SPECC1L, SPRYD4, SPTLC2, SQSTM1, SRP19, SRP54, SRPRA, SRPRB, SSR1, SSR3, SSR4, ST3GAL4, STAU1, STK10, STK26, STX8, STXBP1, SUCLG1, SUN2, SYAP1, TANGO2, TATDN1, TBC1D4, TBC1D5, TFAP2A, TFB2M, TFRC, THNSL1, TIMM8B, TIMP3, TM9SF2, TMEM165, TMEM205, TMEM214, TMEM263, TMF1, TMLHE, TMX2, TNIK, TNS1, TNS3, TOM1, TOMM20, TOR1AIP2, TPT1, TRAF1, TRIM2, TRIM63, TSTD1, TTC5, TUBB8, TXLNA, TXNDC12, TXNDC5, TXNRD1, UAP1, UBAP2, UBE2G2, UBE2J1, UQCRH, USP10, UTRN, UXS1, VAMP8, VASP, VAT1, VPS29, VPS39, WARS1, WDFY1, WDR5, WDR74, WDR81, WIPF1, YTHDF2, ZC3H15, ZDHHC13, ZEB2, ZFYVE16, ZNF148, ZNF598, ZYX
